Source: Rummagene, which extracts columns of genes from supplementary tables. Genes are given as human symbols even where the study used another organism, and not in the table's order.

Genes (5): CD274, CD40, CTLA4, ENTPD1, HSPA1A
Column: 41419_2025_Article_8283.nxml-Table_1-Ligand

Genes (7): CCL2, CXCL8, IL10, IL17A, IL18, IL33, IL6
Column: 41419_2025_Article_8283.nxml-Table_2-Unnamed_1

Paper: PMC12698709
